Paper: PMC12069324
Source: Rummagene, which extracts columns of genes from supplementary tables. Genes are given as human symbols even where the study used another organism, and not in the table's order.

Column: Table_2.DOCX-0-Targets
Genes (102): TTR, CFTR, DAO, SLC4A4, ATP1B1, CTSK, CYSLTR2, PTGER3, ROCK2, SLC22A2, ENSA, PREP, CASP3, AKR1A1, ESR2, PSEN2, FYN, NAMPT, CYSLTR1, HTR2B, AURKA, CBR1, SLC52A2, SLC11A1, F9, HSP90AA1, NPY5R, EPHX2, AR, SLC2A3, EDNRA, MMP14, VEGFA, MMP1, TF, CNN2, CNN1, CTSB, GCGR, CTSD, DPP4, ARG1, ESR1, ALB, CYP19A1, NEK6, MIF, IGF1R, ME1, VCP, ATP1B4, MET, NOS3, CALCA, TGFBR1, TNNC1, OXTR, DHFR, SYK, TLR9, PLCD4, ALDH2, ACP1, LTF, COMT, CYP11B1, FAAH, ATP4A, VIL1, CYP17A1, STEAP1, PLA2G1B, SPARC, TOP2A, ADAM17, AURKB, NR5A1, PPARG, PROC, CASQ2, NR3C1, C1QA, ALOX15, SLC2A2, GNRHR, ALOX5AP, TSPO, SCIN, ADRB3, SLC5A1, OPRD1, CAPZB, CAPZA2, SCD, IDH1, RGN, MAOB, CACNG1, OPRM1, AKR1B1, CHRM3, MYLK

Column: Table_2.DOCX-0-Targets_1
Genes (101): CPB1, HTR1B, MAOA, CDK4, ATP4B, HTR4, CSNK1A1, CDC25C, EDNRB, FBP1, ADRB1, NR3C2, HTR1D, PTAFR, BIRC5, ADAM10, IL2, PLG, IGFBP3, AGTR1, CALCRL, HCRTR1, HSPA1A, RYR1, KCNMA1, HMGCR, OPRL1, TNF, NPY1R, CA3, CAMK2D, HTR2A, PIK3CG, CHRM1, SRD5A2, CAPN1, KCNH2, BCAT2, CDC42, CXCR4, DRD1, ATM, PLAU, PNMT, MME, SSTR2, APP, GUSB, JAK2, HCRTR2, MTNR1A, SLC9A1, JUN, AVPR2, GRK7, ANPEP, TLR4, PIK3C3, BDKRB2, KCNN3, THRA, TGFB1, PPIA, PRKACB, LDLR, PRKAA1, AAK1, BCL2L1, EPHX1, F2, IGFBP4, CTSL, SNCA, KDM5C, GSTP1, HSP90B1, PGK1, ACE, CCKBR, BDKRB1, KCNJ5, PGD, ADRA2A, IGFBP1, SERPINE1, STAT3, NOS2, BCHE, ADRB2, IGFBP5, CFD, CHRM2, SORD, PLAT, ADRA1D, CASR, ABAT, ABCG2, IGFBP2, TBXAS1, PRKACA

Column: Table_3.DOCX-0-PRRSV_Targets
Genes (317): PSMC5, TGFB1, CS, AVPR2, IGFBP3, PYY, SFTPB, POU2F1, PGK1, CGA, GHRH, MYLK, NMB, GCGR, IL10, IL1B, CRP, GPX4, TSC22D3, PROP1, RGS16, LALBA, MBL2, STAT3, OPRM1, ACE, ALDH2, VDR, GPR4, FUT2, VWF, ACTB, PCDH11X, NR3C1, ANXA2, KDM5C, TUBA1B, IVL, AQP3, FSHB, ZAN, IDH2, FOS, FOXO1, VCL, PCK1, TGFB2, DPT, HMOX1, IL13, PRKACB, SCARB1, CSN1S1, TG, SYK, AGRP, LDLR, MT-CYB, FBN1, CAST, SDHB, ARG1, SLC28A1, AKR1A1, SMAD3, SDHC, CTLA4, HTR1B, BCHE, MDH2, CCS, CXCL8, VIM, GNRHR, VIP, OPRD1, SLC9A1, PRL, TLR9, MYOZ1, GMPPB, CCL25, IGF1R, GIP, TXNRD1, WT1, IGFBP5, CLCA1, SFTPC, CD40LG, PRNP, EDNRB, PF4, HPD, PNOC, SRY, LMCD1, BEST1, AKR1B1, HSP90B1, STAT5A, LEP, PDYN, TXNIP, FXYD1, EGF, SCG5, MET, ANKRD1, MME, EDNRA, ADAM10, PFKM, TPM3, PPP2CB, NPY5R, F12, ALB, ESR2, JUN, RYR1, MT-CO1, MB, RPSA, BCL2L1, MC2R, ACR, LHX3, SPARC, TNFRSF1A, DPEP1, LGALS1, KLRK1, AOC1, HBB, IGFBP4, HSPA1A, CHAT, TGFBR1, CAT, SFTPA1, MBP, PDHA1, SLC5A1, PPP2R1B, CD59, CCN2, SLPI, PREP, GAD2, TNF, IL2, APOA1, GCG, XPNPEP2, DIO2, CASR, ENG, CDC42, FAS, CYP11A1, UBE2D2, NMU, PRKAA1, CD40, SAG, RLN3, CALCA, RIGI, LEPROT, DPP4, CCND2, S100A10, MCHR1, CHGA, OAS1, PECAM1, NOS2, S100G, EPO, HCRT, CYSLTR2, SAT1, NTF3, MT-ND4L, DLD, HMGCR, SMAD4, SLC11A1, MMP14, CRYAB, IL2RA, WFDC2, MSN, CHRM2, INS, CASP1, DCN, MYD88, PPP2R1A, ACP1, SLC22A6, FST, AZU1, SDHD, SGMS1, GLUL, PLA2G1B, DDO, GYPA, EPCAM, PSAP, MYL6, TAC3, KCNH2, IBSP, KCNJ2, CLCN5, CDKN3, GCDH, SPP1, C3, MTTP, IMPA1, POMC, PLG, PROC, SI, BECN1, LAP3, CTSL, MYF6, SLC22A2, SELE, LMNA, DNASE1, FCGR3A, IL17A, C5, CSF2, MC1R, CALR, TMPRSS15, SST, ADRA2A, IL6, BIRC5, AFP, SRSF2, SERPINE1, MYC, IRF3, CYP2E1, DIO3, DDX39B, RHO, MT-ND4, ALDH9A1, NPC1, CCL4, ITGB2, IFNG, MMP1, LGALS4, CBR1, SLC2A4, ETFDH, CD47, NPY, DRD1, INHA, SPAST, GUK1, EPHX1, GGT1, CFB, SLC4A4, TFRC, SOD1, MT-CO2, NAXE, CFD, ADRB1, HCRTR2, HSP90AA1, SDHA, DNASE2, VEGFA, TNP2, CFTR, AGTR1, CALCRL, GH1, CLU, SORBS2, HOPX, CHGB, ARAF, CAV1, MYO7A, FYN, CSN2, ENPEP, IL15, LCN1, ATP2A2, UBC, ENTPD1, PIK3CG, TP53, NEU1, NTRK3, LEPR, SLC2A2, GHSR, UCP3, BGLAP

Column: Table_3.DOCX-0-PRRSV_Targets_1
Genes (317): SFTPD, EPHX2, PGRMC1, MSMB, OXTR, AQP1, HADHA, FAAH, ACAN, IRF1, IGFBP2, GAD1, PLAU, POR, OXT, IL5, RPL10, PHPT1, DEFB1, FGF1, CYP17A1, RPL4, ENAM, MC4R, SERPINA1, HPRT1, FABP1, TRH, GUCA2B, PRKACA, GNAQ, HTR2A, TGFA, F2, CD163, RBP4, F8, AKIRIN2, GAL, CD46, BGN, SIGLEC1, STAT2, LDHA, NDUFB6, IL21, NMBR, TFAM, FDX1, ALOX15, DDOST, FOLH1, DSG1, CLPS, DMBT1, CD1A, CYCS, ADM, HP, CFL1, TGFBR3, PNLIP, TSHR, PSEN2, TTR, OPTN, GUCA2A, PPARG, FOXL2, GPT, SPINK1, FSHR, DUOX2, OTC, ZFY, CTSD, CTSK, FABP2, GRP, PRKAA2, RNASE1, SOX9, IYD, FGF7, GALNS, FMOD, AHCY, DDC, CYBB, ADRB2, VCP, COMT, TGFB3, PTN, GSN, RAB3A, GLUD1, UCHL3, F9, COX5B, CASP3, MYOD1, HTR2B, TRAF6, MAN2B2, SERPINA7, CNTF, PGD, HYAL1, LOX, ASIP, FUT8, STAT5B, KCNQ1, SSTR2, ZP3, CSF3, IL12RB2, GJA1, RAMP1, GHRHR, ANXA1, MYO6, CAV3, F5, POU1F1, LHB, MSMO1, BDNF, POU5F1, ZFX, PRLR, CSNK2B, IAPP, TUBA1A, PSMB8, RDX, CSNK1A1, INSL3, JAK2, CD3E, MFGE8, TYROBP, TLR4, ZP4, RNASE2, NPPC, IL12A, HYAL3, AHSG, LIPE, CCL5, ACADM, CNP, TF, ACADL, ANG, PTGR1, PCCB, GUCY2C, CCL2, NGF, ACP5, CYP19A1, NTN1, GSTP1, S100A6, ADA2, EDN3, GATM, IL1RN, ZP2, PPBP, SOD2, TFF3, ODF1, LDHC, PRKAG3, DES, AK1, IGFBP1, S100A11, PLIN2, DSTN, APOC3, PPARGC1A, IL4, GHRL, EDN1, VTN, HEXB, B2M, LHCGR, CALCR, HBEGF, ITGB6, IL12B, GNRH1, TPO, GHR, FASLG, CCRL2, ANGPT2, STAR, FTCD, ITGB1, CDC25C, PRDX2, CTSH, DAG1, SCT, COX7A1, OPRL1, RPL11, PLP1, BLOC1S3, LRP2, LCAT, CA3, PTAFR, IGF2, TGFBI, BDKRB2, KCNMA1, DHFR, LPL, RPL29, MX1, ABCG2, GPX1, PLCD4, PTGER3, GPI, MMP20, KCNN3, DUOX1, FGA, PLAT, NNAT, TXN, ANGPT1, MEF2C, SNCA, ETFB, MSTN, FABP4, CYBA, ATP1A1, PDGFB, GBA1, HTR4, RPL35, KCNJ5, BHMT, ITIH4, MYOG, UBA52, ANXA4, ADCYAP1, TPI1, UCP2, DGKA, CYB5A, NFKBIA, TSHB, SPEF2, CHRM3, SREBF1, ALOX5AP, IL7, ATP1A2, HMGB1, NPY1R, FCER1G, ESR1, ADAM17, PDXK, LTF, TNP1, NR5A1, APOE, PCSK2, TNC, NPPA, RNASE4, ANPEP, NPPB, GAST, THRA, TPM1, AMBP, NPC2, CP, RSAD2, INHBA, MCIDAS, CCK, P2RY2, CYSLTR1, PTH1R, SOCS2, MYH7, PTH, CDH5, IFNAR1, KITLG, IL6R, NPY2R, BID, IDH1, NLN, IL18, NOS3, AMH, PPY, CTSB, TUBB

Column: Table_4.DOCX-0-The_comment_target
Genes (70): NR3C1, HTR2B, IGFBP4, ADAM17, LDLR, NOS2, FYN, BCL2L1, IGFBP1, ALOX15, PSEN2, IGFBP3, GCGR, GSTP1, ESR1, AKR1B1, MME, TNF, EPHX1, ESR2, CTSD, OPRM1, THRA, DHFR, CFTR, STAT3, PLA2G1B, CBR1, BDKRB2, PLAU, TGFB1, CTSL, SLC22A2, IDH1, TGFBR1, TLR9, TLR4, TTR, CDC25C, MMP14, SNCA, KDM5C, PGK1, IGFBP5, DPP4, PGD, HSPA1A, CYP19A1, MYLK, OPRD1, HSP90AA1, IGFBP2, ABCG2, CA3, VCP, ALOX5AP, ALDH2, COMT, IL2, AGTR1, MET, EPHX2, PLAT, MMP1, NPY5R, IGF1R, HTR1B, EDNRB, SLC9A1, CYP17A1

Column: Table_4.DOCX-0-The_comment_target_1
Genes (70): PRKACA, SERPINE1, FAAH, PRKAA1, CTSB, KCNH2, SPARC, CDC42, ADRB1, PTGER3, KCNMA1, KCNJ5, LTF, NR5A1, PLG, GNRHR, PRKACB, HTR2A, SLC4A4, ANPEP, PPARG, OXTR, SSTR2, PTAFR, ADRB2, EDNRA, NPY1R, CALCA, DRD1, ACP1, TF, CYSLTR2, HMGCR, PREP, F9, AVPR2, CTSK, JUN, PIK3CG, ADAM10, SLC2A2, CYSLTR1, PLCD4, HTR4, CALCRL, JAK2, KCNN3, HCRTR2, AKR1A1, VEGFA, ALB, ADRA2A, SLC5A1, BCHE, CSNK1A1, HSP90B1, PROC, OPRL1, CASR, ARG1, SYK, CFD, NOS3, RYR1, CASP3, CHRM3, ACE, CHRM2, F2, BIRC5
